Gene lists read by software from the paper's tables and supplementary files (Rummagene). Names were converted to human gene symbols, whatever the organism studied; row order is not kept.

Genes (8): BAG6, F2, F5, GPANK1, KRT3, KRT5, MSH5, PRB3
Column: 41598_2023_Article_48507.nxml--Sp_type
Caption: The spectral type K listed in Table **14**  Frequency distribution of K-spectral typesK0K1K2K3K4K5K7Total

Genes (7): ATP5PF, F2, F3, F5, F7, F8, F9
Column: 41598_2023_Article_48507.nxml--F-_spectral_type
Caption: The spectral type K listed in Table **14**  Frequency distribution of K-spectral typesK0K1K2K3K4K5K7Total

Genes (6): BAG6, C6orf47, CLIC1, GPANK1, MSH5, PRB3
Column: 41598_2023_Article_48507.nxml--G-spectral_type
Caption: The spectral type K listed in Table **14**  Frequency distribution of K-spectral typesK0K1K2K3K4K5K7Total

Genes (5): KRT1, KRT3, KRT4, KRT5, KRT7
Column: 41598_2023_Article_48507.nxml--K-spectral_type
Caption: The spectral type K listed in Table **14**  Frequency distribution of K-spectral typesK0K1K2K3K4K5K7Total

Paper: PMC10709607
